Paper: PMC12848572
Source: Rummagene, which extracts columns of genes from supplementary tables. Genes are given as human symbols even where the study used another organism, and not in the table's order.

Column: develop-153-205037-TableS6.xlsx-Fig_5E_cell_cycle_regulators-List_of_regulators_of_cell_cycle_progression_from_McKinley_and_Cheeseman_2017_Table_2S_Cell_cycle_regulation_column
Genes (53): COPS3, TRIP13, PPP2R5C, CSNK1A1, CDC34, PLK1, AURKB, CHEK2, GMNN, PBK, CSNK2B, PPP2R2C, ANAPC1, PPP2R5B, UBE2C, MASTL, PPP2R5D, NAE1, CCNB2, CDCA8, PPP2R5E, WEE1, PPP2R2B, PPP1CB, PPP1CC, CCNB1, NEK2, CDC25A, MAD2L1BP, CHEK1, PPP1CA, FBXO5, HASPIN, AURKA, CCNA2, PPP2R5A, MELK, FZR1, PPP2R2A, UBA1, CDC20, CDCA3, PPP2R2D, CDK1, MAD2L1, CCNA1, PLK4, CKS2, CDC25B, INCENP, MAD1L1, PSMD14, CDC25C

Column: develop-153-205037-TableS6.xlsx-Fig_5F_Meioc_Bmpr1a-down_CC-Gene
Genes (33): FZR1, COPS3, UBA1, CKS2, PLK1, CCNB2, ANAPC1, CDK1, PPP1CB, CDCA3, PPP2R2D, CHEK2, AURKA, PPP2R2A, TRIP13, CCNB1, CDC20, MELK, CDC25C, CSNK1A1, MAD2L1, AURKB, CCNA2, WEE1, CDCA8, UBE2C, PPP1CA, NEK2, INCENP, PLK4, PPP2R5A, GMNN, PPP1CC
